Paper: PMC8172971
Gene lists read by software from the paper's tables and supplementary files (Rummagene). Names were converted to human gene symbols, whatever the organism studied; row order is not kept.

Column: Table_1.XLSX-T_S10-Unnamed_9
Caption: We studied 93 environmental factors in 18 categories that were associated with asthma (**Supplementary Table 1**)  Click here for additional data file
Genes (48): HTR3D ERBB4 ILRUN TNNI3K C12orf42 PDS5B WNK1 BDNF SEC16B RBBP6 RABEP1 INKA2 NRXN3 SBK1 RNF180 DEFB112 ADARB1 CADM2 VIRMA FBXL17 SLC39A8 BTBD7 CCDC171 ETV5 OR8U8 RASA2 PCDH17 LINGO2 ADCY3 PIK3R3 TNRC6B TAFA2 BRINP3 TANC1 STAG1 CELF1 NAV1 BMP2 EPB41L4B AFF3 NCOA6 CBX1 ZBTB35 KCNJ12 CADM1 ZZZ3 FTO PPP1CB
